Paper: PMC5877593
Gene lists read by software from the paper's tables and supplementary files (Rummagene). Names were converted to human gene symbols, whatever the organism studied; row order is not kept.

Column: ijms-19-00732-s001.xlsx-Supplementary_Table_2-GENE
Caption: Click here for additional data file
Genes (143): FANCE JAK3 POMC NDE1 NPM1 GRIK5 REEP2 P2RY13 PPP2R1B MAPKAPK5 KCNJ2 MCM3 MCM2 PTH1R MCM4 CEP72 RBBP8 CCR2 PIAS4 PCM1 CHRNA3 PDE1B PTHLH H1-0 H1-2 FGFR4 CSGALNACT1 CHRNA5 PSMC3IP CENPH BARD1 MCM5 PRKAR2B FANCC NTSR1 ADCY5 IL2RB POLD2 CDKN1A TUBA1C ORC4 LPIN3 CSPG4 NBN RAD23A CACNG4 DRD1 XPO1 KCNA1 ASCC3 NCALD PDE7B FFAR3 MCPH1 WNT9A BCAN HAUS3 KCNA2 USP45 HS6ST2 PDE4C XK HS3ST3A1 UBC PDE3B RPA1 CCR6 UBE2B PDE10A PTGDR TMPO NPBWR1 CCL19 GFRA1 RAD1 CYSLTR2 POM121 ADRA1A MCF2 H2AZ1 RFC2 BABAM2 CCR7 KCNA5 PLA2G4A STAG3 GPC5 RNF4 TYMS UVSSA GPC6 NSD2 TIMELESS GNAO1 GINS2 TRPC3 KCND2 MCM7 ETS2 SUN1 MNAT1 CDK1 CD44 PTGIR PPP2R5A TUBA1B POLR2K POLE PPP2CB MIS18A UST SSTR1 JUN P2RY14 TUBGCP5 FMOD CHRNB4 PRELP GLCE PDGFRA DSN1 H3-3B XCR1 HMGN1 NPFFR2 RGS11 GABRB3 PTGER4 CHRNA7 RPS6KA1 CCK CX3CR1 SUMO3 PDE1C ERCC4 GPBAR1 ALKBH5 TERF1 PPP2R2A HS6ST1 RGS5 CDK2 CCL21

Column: ijms-19-00732-s001.xlsx-Supplementary_Table_3-Unnamed_1
Caption: Click here for additional data file
Genes (9): SLC38A3 CTSC DGLUCY BCAP29 POLA2 PPP5C ZNF782 FBXL19 MYORG

Column: ijms-19-00732-s001.xlsx-Supplementary_Table_3-Unnamed_2
Caption: Click here for additional data file
Genes (9): RAB38 SPMIP6 DUS4L HIF3A MDGA2 ORAI3 GNAT1 CDC42EP2 ZNF510

Column: ijms-19-00732-s001.xlsx-Supplementary_Table_4-Unnamed_1
Caption: Click here for additional data file
Genes (217): FLNB TMPRSS13 GALNT12 XYLT1 BIRC6 ANKAR KCTD4 STX19 C15orf40 FXYD6-FXYD2 GPNMB NUBP2 CNOT1 IQSEC3 TRIP10 SCN11A ABCC3 CCDC9B DTNB MDN1 IL2RG IDH1 ADAMTS19 NPR1 SMC3 CARD9 KEL KRTAP12-2 DMD F8 PTPRU MRPL51 KIF26A IRF1 GRM4 PTCHD4 EGR1 GALNT9 ADGRG4 TOPAZ1 EHBP1 FANCM ADRA1A CCSER1 BCOR FOXA3 ASPN PHIP COL20A1 NUBP1 MATR3 SMG6 MLIP DCHS1 SVEP1 PCSK2 CEP162 ABCB5 RAB2A CIDEB OR8K5 ENAH SCUBE1 ANKMY2 CT47B1 GSDMD DHRS3 EDEM3 ZNF420 CACNG2 TENT5A SMC2 CD163 TEX55 ITGA3 POLE SBK1 EPC2 ELF4 IMP3 NFXL1 KLK5 UCK2 NUP210L NETO2 NIPA2 QTRT2 HEATR5A CORO7 PABIR2 ZNF527 CSTPP1 OR1J2 MUC2 OR4N4 OR6B3 LIMA1 VCAN BCAT1 SLC7A2 PTGR3 AGAP3 ARID1B PLXNA4 ADGRV1 ARID2 GOLGA4 ADAM19 MOV10 SDHB EPX AHNAK2 PPP1R10 TGFB1I1 NAE1 USP54 PCLO INO80D SMTN FAM90A1 KCNN3 KRTAP4-11 KRTAP9-9 PLXND1 DMXL1 NT5C2 TNFRSF10B CHDH COL5A1 ROR2 SZT2 CAPNS1 MCUR1 PIKFYVE CDK20 CRACD HNRNPA2B1 OR2AG2 ARK2C CDC20B ZFHX3 C1D TP53 CTNND2 RPGR FKTN LRIG1 POLR1F FAM3B CALY OR2A4 MUC17 CACNA1G LCE4A NLGN2 ZNF679 TEAD2 CACNG5 MGRN1 COPA PAG1 HCN2 CELF1 LCA5L TNRC18 CABIN1 CARMIL1 BCDIN3D JAG2 PLCB1 SMIM1 DRD5 SLC17A4 DEAF1 HELZ LRRTM4 PPP1R3A TTC29 GRK3 AHRR CCDC80 PDP1 TMEM140 GIMAP8 BICD2 ASIC4 FBXW7 INSR LRP6 ROPN1 OR4C12 CWF19L2 CYFIP1 PDGFRA GRIN2B DAGLB WDR36 ARHGAP15 LAMA1 PEG3 TACR3 RACGAP1 SHISA9 NRG2 EEF2 MIGA1 CACNA2D3 ZNF197 RGN TTPAL NXF3 SLC19A3 USP19 CNGA1 RMND1 ARHGDIB RBM26
